Source: Rummagene, which extracts columns of genes from supplementary tables. Genes are given as human symbols even where the study used another organism, and not in the table's order.

Genes (5): CDKN2A, IRF3, NRF1, TBK1, TP53
Column: 41467_2025_66368_MOESM1_ESM.pdf-92-Unnamed_2; 41467_2025_66368_MOESM1_ESM.pdf-92-Unnamed_16

Paper: PMC12727852
